Paper: PMC5636868
Gene lists read by software from the paper's tables and supplementary files (Rummagene). Names were converted to human gene symbols, whatever the organism studied; row order is not kept.

Column: 12160_2017_9906_MOESM1_ESM.docx-4-Step_Number
Caption: and a combination of subject heading and free text searching where applicable (See Supplement **1**)  (DOCX 34.2 kb)
Genes (19): RPS27 RPS15 PSMD1 RPS16 RPS19 RPS13 RPS29 RPS21 RPS18 RPS5 RPS20 RPS25 FAU RPS28 RPS24 HTR1E RPS23 RPS26 RPS17
